Paper: PMC6391799
Gene lists read by software from the paper's tables and supplementary files (Rummagene). Names were converted to human gene symbols, whatever the organism studied; row order is not kept.

Column: 12967_2019_1814_MOESM4_ESM.docx-0-Gene_name
Caption: plots displayed the distribution of the 27,831 expressed genes (Fig. 1b). Using |LogFC| > **4**  Additional file 4: Table S4. Microarray analysis result of genes related to lipid metabolic and biosynthetic process in IshikawaPR and Ishikawa cell
Genes (192): A4GALT, ABCA1, ABCA7, ACACB, ACADVL, ACER2, ACLY, ACOT1, ACOX2, ACSL1, ACSL4, ACSL5, ACSS1, ADH4, AGMO, AGPAT3, AGPAT5, AGT, AKR1B10, AKR1C1, AKR1C3, AKR1C4, ALDH1A3, ALOX15, ALOX5, APOC1, APOC2, APOE, ATP10D, ATP11A, ATP8B3, ATP9B, B3GNT5, BRCA1, CD81, CDS1, CERS4, CERS6, CERT1, CH25H, CHAT, CHKB, CMAS, CRLS1, CSNK1G2, CYB5R1, CYB5R2, CYP1A1, CYP27A1, CYP2R1, CYP3A4, CYP4A11, DHCR7, DHDDS, DHRS3, DKK3, EDN1, EDN2, ELOVL1, ELOVL2, ELOVL3, ELOVL4, ELOVL6, ELOVL7, FA2H, FABP5, FADS1, FADS2, FADS3, FAR1, FASN, FAXDC2, FGF19, FIG4, GFI1, GGT1, GGTLC1, GGTLC2, GPC5, GPCPD1, GPD1L, HACD1, HACD4, HINT2, HMGCR, HSD11B1, HSD17B11, HSD17B12, HSD17B6, HSD17B7, HSPG2, HTR2B, HTR2C, IDI2, IGFBP7, INPP4B, IRS2, ISYNA1, KCNN4, LDLR, LIPC, LIPT2, LPCAT2, LPL, LRP1, LRP2, LRP8, LSS, MAPK9, MBOAT7, MGLL, MGST2, MID1IP1, MOGAT1, MSMO1, MTMR7, MVK, NR1H3, OLAH, PAM, PCYT1A, PDHA1, PDHB, PDHX, PDP2, PDSS1, PEMT, PEX7, PGAP2, PIGF, PIGH, PIGK, PIGL, PIGP, PIGY, PIK3CG, PIK3R1, PIK3R3, PLA2G10, PLA2G12A, PLA2G3, PLA2G4D, PLA2G4E, PLA2G5, PLA2G6, PLBD1, PLCG2, PLIN5, PLPP2, PLPP3, PPM1L, PRKAA1, PRKAA2, PRKAG2, PRLR, PRXL2B, PTDSS1, PTGES, PTGES2, PTGES3, PTGS1, RARRES2, RBP4, RDH10, RDH5, RNPEP, RNPEPL1, SC5D, SELENOI, SERAC1, SH3YL1, SIRT1, SLC27A1, SLC27A5, SLC44A2, SMPD2, SNAI1, SOD1, SPHK2, SPTLC1, SQLE, ST8SIA1, ST8SIA2, ST8SIA5, STK11, STRA6, SYK, TM7SF2, TPTE2, UGT8, VAPA, ZP3

Column: 12967_2019_1814_MOESM3_ESM.docx-0-Gene_symbol
Caption: between parental and IshikawaPR cells (Fig. 1). Volcano plots displayed the distribution of the 27,8**3**  Additional file 3: Table S3. Top 30 DEGs sorted by |log2foldchange|
Genes (29): ANO1, BCAT1, CARD16, CDH13, CLDN3, CPS1, CSGALNACT1, CT83, DUSP6, EFEMP1, EMX2, FRG2C, HMGA2, KCNE3, LPL, LY6K, MT1M, NNMT, NPAS3, NPTX1, SHISA3, SPINK13, SPON1, SPRY1, SSTR1, TM4SF1, TOGARAM2, VIM, WNT5A

Column: 12967_2019_1814_MOESM5_ESM.docx-0-Gene_Symbol
Caption: endometrial cancer were identified from cBioPortal which is based on the TCGA database, including **5**  Additional file 5: Table S5. PGR co-expression genes within endometrial cancer were identified form cBioPortal. 859 significantly PGR correlated genes were selected
Genes (819): AADAT, ABCA5, ABCD1, ABCF1, ABCF2, ABHD5, ABHD6, ACAA2, ACAD8, ACADSB, ACOT7, ACOX3, ACSL5, ADA, ADAMTS19, ADAMTS6, ADAMTS8, ADAMTSL1, ADD3, ADH5, ADRM1, AFDN, AFF3, AGPS, AHCYL1, AHI1, AK7, AK9, AKAP14, AKR1B1, ALCAM, ALDH3A2, ALDH6A1, ALG3, ALKAL2, ALPK1, AMD1, AMPD2, AMPD3, ANAPC4, ANK3, ANKRA2, ANO1, APOBEC4, AR, ARFGAP3, ARFIP1, ARHGAP17, ARHGAP26, ARHGAP32, ARHGEF12, ARHGEF3, ARL1, ARL15, ARL4D, ARL6, ARL6IP5, ARMC3, ARMCX3, ART3, ASB1, ASB6, ASRGL1, ATOSA, ATP8A1, ATXN1, ATXN7, ATXN7L1, AURKA, AURKB, AZI2, AZIN1, B3GLCT, B4GALNT3, B4GALT1, BAG6, BAK1, BAZ1A, BBOF1, BBS2, BBS4, BBS7, BCAP29, BCLAF3, BET1, BLTP1, BLTP3B, BMP15, BMPR1B, BORCS7, BTG4, BYSL, C5AR2, CABCOCO1, CAD, CAPN6, CAPS2, CAPSL, CC2D2A, CCDC121, CCDC122, CCDC125, CCDC146, CCDC148, CCDC160, CCDC170, CCDC171, CCDC191, CCDC88C, CCM2, CCNG1, CCP110, CCSER2, CD164, CDADC1, CDC14A, CDC20, CDC20B, CDC25B, CDC45, CDK20, CDKN2A, CDS1, CEACAM1, CEBPB, CENPO, CEP120, CEP126, CEP162, CEP290, CEP83, CEP85L, CES3, CFAP161, CFAP206, CFAP251, CFAP263, CFAP299, CFAP300, CFAP43, CFAP44, CFAP57, CFAP61, CFAP65, CGNL1, CHD9, CHIC1, CHST3, CIBAR2, CILK1, CIPC, CLASP2, CLIP2, CNKSR3, CNOT6L, COBL, COG3, COG6, COL12A1, COLGALT2, CPEB2, CPEB3, CPEB4, CPXCR1, CREB3L2, CREB3L4, CRISPLD1, CRY2, CRYL1, CSNK1G1, CSTF1, CTAGE1, CUL5, CXXC4, CYP2J2, DACH1, DACT2, DAGLB, DAXX, DBT, DCAF5, DCDC1, DCPH1, DCUN1D4, DDAH1, DDHD2, DDX27, DDX6, DELE1, DENND4A, DGKE, DGKH, DGLUCY, DHX37, DIMT1, DIO2, DMXL1, DNAAF11, DNAAF4, DNAH10, DNAH3, DNAH9, DNAI3, DNAI4, DNAJA2, DNAJB9, DNAJC10, DNAJC3, DNAL1, DNMBP, DOP1A, DPP10, DRC5, DSN1, DTD2, DTWD1, DYDC1, DZIP3, ECT2L, EEF1A1, EEF1AKMT3, EFCAB6, EFNB1, EHF, ELAPOR1, ELF1, ELF2, ELOVL5, ELP3, EME1, EML5, ENKUR, ENPP3, ENPP4, ENTPD3, ENTPD7, ENTREP1, EOGT, EPB41L2, EPDR1, EPHB2, ERBIN, ERG, ERICH3, ERMN, ESPL1, ESR1, EXPH5, EYA2, FAM120A, FAM120B, FAM13C, FAM216B, FAM47E, FAM86B2, FANCF, FBLN1, FBXL18, FBXL5, FBXL7, FBXO36, FCHO1, FCHO2, FECH, FILIP1, FOLH1, FOXA2, FOXO3, FOXO3B, FPGT, FRMD4B, FRMPD2, FRYL, FSD1L, FZD6, GALK2, GALNT10, GALNT16, GALNT4, GALNT7, GAS2L2, GASK1B, GATAD1, GCLC, GCNT1, GCNT2, GET1, GET4, GFM2, GGTA1, GID8, GIPC1, GK5, GLIS2, GLIS3, GMEB2, GMNC, GNA14, GNB5, GOLGA6L10, GOLGB1, GOLIM4, GOLM1, GPCPD1, GPRC5C, GREB1, GREM2, GRHL2, GRIP1, GRK6, GSAP, HACL2, HADH, HAUS8, HEATR5A, HERPUD1, HEY2, HINT3, HIPK1, HJURP, HMGA1, HOMER2, HOXA3, HS3ST1, HSD17B4, HSDL2, ICE2, IFT88, IGF1, IGF2BP2, IHH, IKZF5, IL1R1, IL20RA, IL33, IL5RA, INAVA, INF2, INTU, IQGAP2, IQUB, IRAK4, ISOC1, ITGA5, ITPRID1, JAZF1, JHY, JUP, KAT2B, KBTBD3, KCNE1, KCTD2, KDM4B, KDM7A, KIAA0232, KIAA0825, KIAA1143, KIF18B, KIF1A, KIF2C, KIFC1, KLHL28, KLK12, KLLN, KMT2C, KPNA3, KPNA5, KRT7, KRTAP5-1, LAMP2, LAMP5, LAMTOR3, LARGE1, LCA5L, LDB2, LEF1, LEMD2, LIMK1, LIMS1, LIMS3, LMBRD1, LMNTD1, LNX1, LPCAT2, LPCAT4, LRBA, LRIG1, LRP2BP, LRRC49, LRRC70, LRRC71, LYSMD3, LZTFL1, MAGI1, MANSC1, MAP3K19, MAP7D1, MAPK6, MARVELD3, MAST4, MATN1, MBOAT1, MBOAT2, MCCC2, MCF2L, MCM2, MCM5, MCM7, MCPH1, MCUR1, MDM2, MED23, METAP1, MFAP3L, MGAT4A, MIA2, MIMS2, MLF2, MLPH, MON2, MPZL2, MRAP2, MRGBP, MROH9, MTCL2, MTERF2, MTHFD1L, MTMR6, MTMR8, MTRF1, MTUS1, MUC7, MYB, MYCBPAP, MYLIP, MYLK3, MYO5C, N4BP2L2, NAAA, NAB2, NBPF15, NCS1, NDRG2, NEIL1, NEK1, NEK10, NEUROG2, NFIC, NFIX, NHERF1, NHS, NIPSNAP2, NIPSNAP3A, NIPSNAP3B, NME5, NMT1, NOA1, NOL10, NPAS3, NRBP1, NRIP1, NSUN7, NT5E, NTN1, NTPCR, NUAK2, NUCB2, NUMB, NUP62CL, NXF1, OBSCN, ODAD2, ODF2, ODF2L, OGA, OGFR, OSTC, OTUB2, OTUD7B, OXR1, P2RY1, PALLD, PALMD, PAM, PAN3, PAPSS1, PAX8, PCM1, PCNX4, PDCD4, PDCD6IP, PDLIM5, PDXK, PEDS1, PEX1, PEX2, PEX7, PFDN4, PGM3, PGRMC1, PHF7, PHKB, PHYHIPL, PI4K2B, PIAS3, PIGB, PIGH, PIH1D2, PIK3R1, PIP4K2A, PJA2, PLA2G12A, PLA2G2C, PLCB1, PLCB4, PLCD3, PLCE1, PLCH1, PLEKHA5, PLEKHG7, PLEKHH1, PLPP2, PLPPR3, PNKD, POC1B, PODXL, POLDIP2, POLI, PORCN, PPIL6, PPIP5K2, PPM1G, PPM1H, PPP2R1B, PPP2R2C, PRDM10, PRELID3A, PRKAG2, PRKCH, PRLR, PRPF6, PRR15, PRRC1, PSAT1, PSMC5, PSMD2, PTP4A2, PYROXD1, PZP, RAB28, RAB5IF, RAD51B, RAE1, RALGAPA1, RANBP1, RANBP2, RANGAP1, RAPGEF2, RARA, RARG, RASAL1, RAVER2, RBBP7, RBL2, RBM24, RBM5, RBM7, RCBTB1, RELB, REPS2, REV1, REV3L, REXO2, RFC2, RFC4, RFX3, RGL1, RGS19, RHBDF2, RHOBTB1, RILPL2, RNASEH1, RNF114, RNF141, RNF25, RNF6, ROPN1B, ROPN1L, ROR1, RP1, RPGRIP1L, RPS6KA5, RREB1, RSPH4A, RUBCNL, RUFY2, RUNDC3B, SAMHD1, SARAF, SAXO2, SAXO6, SBF2, SCAMP1, SEC14L1, SEC24D, SEMA3D, SEMA3E, SEMA3G, SEPSECS, SERINC2, SERPINA11, SESN1, SFMBT1, SGCB, SGCD, SGK3, SH3BGR, SH3BGRL, SH3BP1, SH3BP4, SH3YL1, SHANK2, SHISA6, SHOC2, SIK3, SLAIN1, SLAIN2, SLC11A2, SLC22A5, SLC25A35, SLC25A36, SLC30A5, SLC30A9, SLC35A3, SLC35D2, SLC35E3, SLC38A12, SLC39A6, SLC39A9, SLC40A1, SLC43A1, SLC46A2, SLC47A1, SLC48A1, SLCO3A1, SMAD9, SMG5, SMIM14, SMPD3, SNAP23, SNRK, SNX14, SNX8, SORBS2, SOX17, SOX5, SPART, SPATA18, SPATA6, SPATS1, SPCS3, SPDEF, SPECC1, SPEF2, SPG11, SPINDOC, SPRY3, SRARP, STAM2, STOX1, STRBP, STT3A, STX12, STX17, STX18, STX6, SUCLG2, SUDS3, SYPL1, SYTL4, TAS2R1, TBC1D12, TBC1D19, TBC1D4, TBCB, TCAF2, TCAIM, TCEAL1, TCOF1, TDRD3, TEAD4, TEC, TEK, TENT2, TENT5C, TET2, TEX9, TFDP2, THAP6, THEMIS2, THUMPD1, TIFA, TIPARP, TIRAP, TK1, TM9SF3, TMBIM4, TMC6, TMED10, TMED2, TMEM117, TMEM123, TMEM131, TMEM135, TMEM144, TMEM150C, TMEM167B, TMEM168, TMEM178A, TMEM181, TMEM218, TMEM231, TMEM232, TMEM26, TMEM260, TMEM41A, TMF1, TOM1L1, TOR3A, TPD52L2, TPX2, TRAF3IP2, TRAF5, TRAPPC13, TRDMT1, TRIB3, TRIM13, TRIM3, TRIM34, TRIQK, TRMT10A, TRMT9B, TRPM7, TRPS1, TTC12, TTC23L, TTC4, TTC8, TTLL5, TTLL7, TUBA1C, TUBA3D, TUBA3E, TUBB, TUBB6, TUBE1, TVP23B, TWF1, TXK, UAP1, UBA3, UBE2C, UBE2J1, UBE4A, UBL3, UBXN10, UFL1, UFM1, UPK1B, USF3, USO1, USP46, USP53, USP54, USP8, UTRN, VAPB, VARS1, VIM, VMA12, VMAC, VPS13C, VPS26B, VWA8, WBP1L, WDFY3, WDR31, WDR82, WEE1, WIPI2, XBP1, YTHDC2, ZBTB18, ZBTB38, ZC3H14, ZCCHC4, ZCWPW2, ZDHHC6, ZFAND4, ZFHX3, ZFYVE16, ZGPAT, ZMYND19, ZNF224, ZNF264, ZNF280D, ZNF33B, ZNF385B, ZNF415, ZNF474, ZNF491, ZNF516, ZNF518A, ZNF609, ZNF654, ZNF703, ZNF704, ZNF708, ZNF816

Column: 12967_2019_1814_MOESM6_ESM.docx-0-Unnamed_0
Caption: and |Spearman score| > 0.3 as criteria (Additional file 5: Table S5). In total, 3**6**  Additional file 6: Table S6. Distinguishing and validation of 36 genes that were overlapping of PGR co-expression genes and DEGs
Genes (34): ACAA2, ADAMTS8, ANO1, AR, CAPS2, CCDC146, CDS1, CGNL1, COL12A1, CRISPLD1, CYP2J2, DACH1, FBXO36, GNA14, GRHL2, KIAA0825, KIF1A, MARVELD3, MYLK3, NPAS3, ODAD2, PAX8, PLCB1, PZP, RBM24, RUNDC3B, SEMA3D, SH3YL1, SLAIN1, SLC40A1, SLCO3A1, SOX17, VIM, ZNF415

Column: 12967_2019_1814_MOESM2_ESM.docx-0-Gene_name
Caption: Total RNA (3 μg) was reverse transcribed using the M-MLV reverse transcriptase (Cat no. C**2**)  Additional file 2: Table S2. The information of primers used in this study
Genes (13): CCDC146, CDS1, CGNL1, CRISPLD1, DACH1, NPAS3, PLCB1, RUNDC3B, SEMA3D, SH3YL1, SLC40A1, SLCO3A1, SOX17

Column: 12967_2019_Article_1814.nxml--Gene_symbol
Caption: with Cytoscape 3.5.1. Proteins with degree > 1 were selected. In total, 352 nodes (**4**)  8 hub genes (degree ≥ 15) selected from PPI network according to degreeHSPA1AEEF1A2ARPOU5F1C3SYKLPAR1NMU
Genes (8): AR, C3, EEF1A2, HSPA1A, LPAR1, NMU, POU5F1, SYK
